Paper: PMC5676596
Gene lists read by software from the paper's tables and supplementary files (Rummagene). Names were converted to human gene symbols, whatever the organism studied; row order is not kept.

Column: 13238_2017_Article_477.nxml--Target_gene
Caption: rendering it a powerful tool in genetic engineering. These applications are summarised in Table **1**  A summary of genetic correction using CRISPR/Cas9 technology in cell therapy, agriculture, antimicrobials, and anti-viral treatment from 2013 onwardsRHODMDHBBASXL1PERV polALBALS2CFTRCCR5CXCR4FANCCHBVFAHE6E7E. coli genomeAPH-3CRYGC
Genes (12): CRYGC, CFTR, CXCR4, RHO, ALB, HBB, FAH, CCR5, ASXL1, DMD, FANCC, ALS2
